Paper: PMC7073471
Gene lists read by software from the paper's tables and supplementary files (Rummagene). Names were converted to human gene symbols, whatever the organism studied; row order is not kept.

Column: CRIHEM2020-2467953.nxml--Responsible_gene
Caption: mutations in CFH, C3, CFI, MCP, CFB, and THBD associated with aHUS were detected (**Table 2**)  Analysis of the responsible gene for aHUSCFHC3CFIMCPCFBTHBD
Genes (5): C3, THBD, CFI, CFB, CFH
